Paper: PMC9669405
Gene lists read by software from the paper's tables and supplementary files (Rummagene). Names were converted to human gene symbols, whatever the organism studied; row order is not kept.

Column: mmc2.xlsx-Table_S1-Row_names
Caption: enriched pathways are indicated. Data are represented as the mean ± SEM. See also **Table S1**  Table S1. Top downregulated genes in iHSCs compared with other cells
Genes (736): ABCA8, ABCC2, ABCC8, ABCG2, ABI3BP, ABO, ACKR3, ACSM3, ACTC1, ACTG2, ACTN3, ACVRL1, ADA2, ADAM12, ADAM33, ADAMTS1, ADAMTS18, ADAMTS5, ADAMTSL1, ADAMTSL2, ADAMTSL5, ADGRA2, ADGRF5, ADRA1B, ADRB3, AFF3, AGTR1, AJM1, AK5, ALOX15, ALPI, ALPK2, ANGPT1, ANGPTL6, ANKRD1, ANKRD34B, ANKRD35, ANO1, ANO4, ANXA8, ANXA8L1, APBB1IP, AQP1, AREG, ARHGAP15, ARHGAP24, ARHGAP6, ARHGEF3, ARHGEF38, ARID5B, ART3, ART4, ASIP, ASPG, ASS1, ATP1A2, ATP7B, B3GAT1, B3GNT9, BAALC, BCL3, BCL6B, BCO2, BDKRB1, BDKRB2, BGN, BHMT, BLACAT1, BNC1, BNC2, BRINP3, BST2, C1QTNF7, C1S, C1orf105, C1orf94, C2orf72, C4BPB, C8orf34, CABP1, CACNA1C, CADM3, CALCRL, CARD11, CARD16, CARNS1, CASP1, CAV1, CAV2, CBLN2, CCDC177, CCDC183, CCDC184, CCDC194, CCDC33, CCDC68, CCL26, CCN4, CD248, CD34, CDH12, CDH13, CDH17, CDH20, CDH23, CDH5, CDH6, CDH9, CDK10, CDX2, CEACAM1, CELF2, CEMIP, CFAP46, CFAP95, CFH, CGAS, CGB7, CHADL, CHGA, CHRDL1, CHRM2, CHRND, CHST9, CIMAP1C, CLCNKA, CLIC3, CNMD, CNTN2, COBLL1, COL11A2, COL15A1, COL1A1, COL21A1, COL3A1, COL5A1, COL5A2, COL6A1, COL6A2, COL6A3, COL6A6, COL8A2, COL9A1, COL9A2, COLEC10, COLEC11, COX6B2, CPM, CRABP1, CRABP2, CRB2, CREB3L1, CRHBP, CRISPLD2, CRLF1, CSF1, CSF3R, CSGALNACT1, CSMD1, CSMD2, CSMD3, CTNNA2, CTRB1, CTSF, CXCL12, CYGB, CYP19A1, CYP2W1, CYSLTR2, DAW1, DCN, DDR2, DDX43, DENND3, DGKG, DHRS2, DIO3, DKK2, DLL4, DMBX1, DNER, DOC2B, DOK4, DPEP3, DRAM1, DSC3, ECEL1, EDNRA, EFEMP2, EHF, EIF2S3B, ELAVL3, ELMOD1, EMP1, EMX2, EN2, ENC1, ENTPD3, ENTPD8, EPOP, ERBB4, ERMN, ERVFRD-1, ERVH48-1, ESAM, ESR1, EVX2, EXTL1, EYA4, F5, FABP7, FAM13C, FAT4, FBLN5, FBN1, FBXL8, FEZF1, FGD3, FGF1, FGF7, FGFBP3, FIBIN, FLI1, FLNC, FLT1, FMN1, FMO1, FOSL2, FOXD3, FOXF1, FREM1, FRMD3, FRMPD4, FRZB, FYB1, FYB2, GABRA1, GABRB1, GABRP, GALNT6, GARIN1B, GASK1A, GASK1B, GATA6, GBP4, GBP5, GCOM1, GDA, GDF10, GDF6, GDF7, GFRA1, GGT1, GGT5, GIPC3, GIPR, GJA4, GLYAT, GNA14, GPBAR1, GPC5, GPR183, GPR20, GPR39, GPRC5C, GREM1, GREM2, GRHL3, GRIA4, GRIP2, GRPR, GSDMD, GSG1, GSTM1, GSTT2, GSTT2B, GUCY1A1, GUCY2C, HAND1, HAND2, HDC, HEY1, HGF, HLA-DMB, HLX, HOXA10, HOXA11, HOXA13, HOXA3, HOXA5, HOXA6, HOXA9, HOXB2, HOXB3, HOXB4, HOXB5, HOXB6, HOXB7, HOXB8, HOXB9, HOXC6, HOXC8, HOXC9, HOXD10, HOXD11, HOXD3, HOXD8, HOXD9, HPCAL4, HPGD, HS3ST1, HSD17B2, HSD3B1, HSF4, HSPB8, HTR1B, HTR1E, HTR2A, HTR7, ICAM2, ICOSLG, IFIT1, IFITM10, IGF1, IGFBP3, IGFBP7, IGSF10, IL11, IL18R1, IL1RAPL2, IL6R, IL6ST, INMT, INSC, IP6K3, IRX2, IRX6, ISL1, ISL2, ISLR2, ITGA11, ITGA4, JCHAIN, KCND2, KCNE4, KCNH7, KCNJ8, KCNK3, KCNMA1, KCNQ5, KCTD16, KDR, KIAA1755, KIF26B, KIRREL3, KLF9, KLHDC8A, KRT15, KRT81, LAMC3, LARGE1, LBH, LCN15, LCP1, LFNG, LGALS9, LHX5, LHX9, LINGO2, LMCD1, LMO1, LMO2, LMX1B, LOC122319436, LOX, LOXL4, LPAR3, LRFN5, LRP1B, LRRC2, LRRC32, LRRK2, LRRN2, LRRN4, LSP1, LTB, LUM, LY6H, LY96, MAB21L1, MAB21L2, MAGEB17, MAN1A1, MAOB, MAP2, MARCHF4, MASP1, MATN2, MCHR1, MEOX2, MERTK, METTL24, MFAP4, MFAP5, MGAM2, MGAT4C, MITF, MLC1, MME, MMP17, MMP28, MMRN2, MN1, MNX1, MPZ, MSRB3, MTLN, MUC5B, MVP, MYBPC3, MYCT1, MYO3B, MYRF, MYZAP, NALF2, NCAN, NCMAP, NCOR2, NDNF, NDST4, NEBL, NEFM, NEGR1, NEK5, NGFR, NHERF1, NHLH1, NIBAN1, NID2, NKAIN4, NKAPL, NKX2-5, NKX6-1, NLGN3, NLRP2, NNAT, NPIPA5, NPNT, NPTX2, NPY5R, NR0B1, NR2F1, NR3C1, NR4A3, NRK, NRP1, NT5C1A, NTN1, NTN3, NTRK2, NXPH4, ODAD2, ODAM, OIT3, OLFM3, OLFML1, OLR1, ONECUT1, OPTC, OSTN, OTX2, P2RY6, PAG1, PAPPA2, PARM1, PAX3, PAX5, PAX7, PCDH15, PCDH17, PCDH8, PCDHA9, PCDHGC4, PCOLCE, PCSK1, PCSK1N, PCSK2, PDE1A, PDE1B, PDE4B, PDE6A, PDE7B, PDGFB, PDYN, PECAM1, PEG3, PGM5, PHETA2, PHLDA3, PIK3CG, PIPOX, PITX1, PITX2, PITX3, PKHD1, PKHD1L1, PKP2, PLA2G5, PLAGL1, PLP1, PLP2, PLPPR5, PLVAP, PODXL, POSTN, POTEF, POU3F3, POU4F1, PPIC, PPM1E, PPP1R1A, PPP1R1B, PPP2R2C, PRCD, PRDM12, PRDM6, PRDM8, PRELP, PRIMA1, PROK1, PRPH, PRR16, PRRX1, PRSS23, PRSS35, PTCHD4, PTGDR, PTGER2, PTGER4, PTGFR, PTGIR, PTPRH, PTPRZ1, PTX3, QRFPR, RAB37, RAB4B, RAB7B, RALYL, RAMP2, RASGRP1, RASGRP3, RASIP1, RASSF9, RBMS3, RCSD1, REEP1, RELN, REN, RERG, RGMA, RGPD2, RGS1, RGS4, RGS9BP, RHD, RIPOR2, RIPOR3, RNF175, ROBO4, ROPN1B, RRAD, RSAD2, RSPO2, RTL1, RWDD2B, RYR1, RYR2, S100B, S1PR1, S1PR3, SAMD3, SAMD4A, SAMD5, SCARF1, SCN1A, SCN3B, SCN4B, SCRG1, SDR42E1, SELPLG, SEPTIN4, SERPINB9, SERPINE1, SERPINE3, SERTM1, SEZ6, SGPP2, SH2D3C, SH3RF2, SHE, SHH, SIX1, SIX2, SLC15A1, SLC16A3, SLC17A4, SLC18A1, SLC22A2, SLC22A3, SLC25A45, SLC26A9, SLC39A2, SLC40A1, SLC46A1, SLC46A3, SLC4A4, SLC5A12, SLC6A11, SLC7A11, SLC7A4, SLC7A7, SLIT1, SLN, SMAD9, SMOC2, SOWAHA, SOX10, SOX2, SOX21, SOX6, SOX7, SOX9, SP5, SP7, SP8, SPHK1, SPON2, SST, SSTR1, ST6GALNAC1, ST8SIA5, STEAP1B, SV2C, SVEP1, SYNC, SYNE1, SYNPO2, SYT10, SYTL5, TAC3, TAFA5, TAGLN3, TBX1, TBX20, TBX4, TBXA2R, TCF21, TCHH, TDO2, TEK, TFAP2B, TFPI, TFPI2, TGFB1, TGFB1I1, TGFBI, THBD, TICAM1, TINAGL1, TKTL1, TLCD3B, TLL2, TLR6, TM4SF18, TMEM100, TMEM117, TMEM132B, TMEM151A, TMEM200B, TMEM255A, TMEM26, TMEM272, TMEM88, TMOD1, TMPRSS4, TMT1A, TNFAIP3, TNFRSF11B, TNFRSF1B, TNFSF10, TNFSF15, TNFSF9, TOX2, TRANK1, TRIM29, TRIM4, TRIM63, TRIM9, TRPC5, TTC34, TTYH1, TXK, TYRP1, UAP1L1, UGT2B11, UNC5B, USP44, VEGFC, VGF, VTCN1, VTN, WFDC1, WNT1, WNT10B, WNT11, WNT4, ZBTB7C, ZFP3, ZFPM2, ZIC1, ZIC2, ZIC3, ZIC5, ZNF208, ZNF257, ZNF385C, ZNF488, ZNF492, ZNF534, ZNF662, ZNF726, ZNF835, ZP3, ZPLD1, ZSCAN10
